Paper: PMC13719515
Source: Rummagene, which extracts columns of genes from supplementary tables. Genes are given as human symbols even where the study used another organism, and not in the table's order.

Column: 41391_2026_1145_MOESM1_ESM.docx-3-Characteristic
Genes (9): ATM, TP53, RB1, APC, CTNNB1, PTEN, AR, BRCA2, PIK3CA
